Paper: PMC4224346
Gene lists read by software from the paper's tables and supplementary files (Rummagene). Names were converted to human gene symbols, whatever the organism studied; row order is not kept.

Column: supp_evu220_Supplementary_Table_S1.xls-Sheet1-Unnamed_1
Caption: Supplementary Data
Genes (526): AASS ABCA1 ABCA12 ABCA4 ABCB11 ABCB4 ABCC6 ABCC8 ABCG8 ACAN ACE ACTA1 ACTC1 ADGRV1 ADRB2 AGTR1 AIP AKT1 ALPL ALS2 AMN ANKH ANTXR2 APC APOA1 APOA5 APOE APP APTX ASPN ATM ATP1A2 ATP2A2 ATP6V0A2 ATP8B1 ATR AXIN1 AXIN2 BACH1 BCAM BCS1L BDNF BFSP2 BMP4 BMPR1A BMPR1B BMPR2 BRAF BRIP1 BSCL2 BUB1B C3 CACNA1A CACNA1C CACNA1S CASR CAV3 CC2D2A CCND1 CD151 CD36 CDH23 CDH3 CDS1 CEP290 CFB CFH CFI CFTR CHD7 CHEK2 CHI3L1 CHRNA1 CHRNA4 CHRNB1 CHRND CHRNE CHRNG CHST3 CLCN1 CLCN7 CLCNKB CLN8 CNTNAP2 COL11A1 COL11A2 COL1A1 COL1A2 COL2A1 COL3A1 COL4A1 COL4A3 COL5A1 COL6A1 COL6A2 COL6A3 COL7A1 COL8A2 COL9A2 COL9A3 COMP COMT COQ8A CPS1 CPT2 CRB1 CRLF1 CRTAP CRX CRYBA4 CRYBB2 CRYBG1 CRYGD CSRP3 CST3 CTLA4 CTNNB1 CTNS CTSC CX3CR1 CYP1B1 DBH DCLRE1C DCTN1 DES DHH DLC1 DLD DLEC1 DLX3 DNM2 DOK7 DRD3 DRD4 DRD5 DSC3 DSG2 DSP DTNA DTNBP1 DYM DYNC2H1 DYSF EDAR EDARADD EDNRB EFHC1 EGR2 ELN ENAM ENPP1 EP300 EPHX1 ERBB2 ERCC2 ERCC3 ERCC4 ERCC6 ERMAP ESCO2 ESR1 EVC EXT1 EYA1 EYA4 F12 F5 FBLN5 FBN1 FGA FGF10 FGF23 FGFR1 FGFR2 FGFR3 FH FIG4 FKRP FKTN FLCN FLNB FLT4 FOXC1 FOXE3 FOXL2 FSHR GABRG2 GALNT3 GARS1 GBA1 GCK GCLC GDAP1 GDF1 GDF5 GDF6 GDNF GFI1 GGCX GH1 GHR GJA1 GJA8 GJB2 GJB3 GJB6 GLB1 GLE1 GLI3 GNAS GNE GNPTAB GP1BA GSS GUCY2D HADHA HBA1 HBA2 HBB HCN4 HFE HGF HLA-DQB1 HNF1A HNF4A HOXA13 HOXD13 HPD HPGD HR HRAS HSPB1 HSPB8 HSPD1 HSPG2 HTR2A HTT IDUA IHH IL12B IL1RN IL23R INPP5E INSR IRAK4 IRF1 IRF5 IRF6 ITGB4 ITM2B JAG1 JAK2 JUP KCNJ11 KCNJ2 KCNQ1 KCNQ2 KIF1B KISS1R KIT KITLG KLF6 KRAS KRT1 KRT10 KRT14 KRT16 KRT17 KRT5 LAMA3 LAMB3 LAMC2 LARGE1 LBR LCAT LEMD3 LHCGR LIG4 LIPC LIPH LMBR1 LMNA LPL LRP5 LTA LTBP2 LTBP3 MAPT MATN3 MC1R MC3R ME2 MET MFN2 MIF MITF MKKS MKS1 MLH1 MLH3 MPL MPO MPZ MSH2 MSH6 MSX1 MSX2 MTHFR MTR MTRR MUTYH MVK MYBPC3 MYCN MYF6 MYH3 MYH7 MYH8 MYH9 MYO6 MYO7A MYOT NAGA NDUFS4 NDUFV1 NECTIN1 NF1 NF2 NKX2-1 NOD2 NOG NOS2 NOS3 NPHP1 NPHP3 NPHP4 NR3C2 NR5A1 NRAS NSD1 NTRK1 OCA2 OPA1 OPA3 OPTN PANK2 PAX3 PAX4 PAX6 PC PCDH15 PCSK1 PDGFRA PDGFRL PEX1 PEX10 PEX13 PEX26 PEX5 PEX7 PHOX2B PIK3CA PITX2 PITX3 PKLR PLA2G6 PLA2G7 PLOD1 PMP22 POLG POMC POMT1 PPARG PRF1 PRKAG2 PRKAR1A PRKN PRNP PROC PRODH PRODH2 PROK2 PROM1 PRPH PRPH2 PSAP PSEN1 PTCH1 PTCH2 PTEN PTPN11 PTPN22 PTPRC RAF1 RAG1 RAG2 RAPSN RASA1 RAX RB1 REN RET RLBP1 ROR2 RPGRIP1L RRM2B RUNX1 RYR1 RYR2 SALL4 SCN1A SCN2A SCN4A SCN5A SCN9A SCNN1A SCNN1B SCNN1G SCT SDHA SDHB SDHC SDHD SELE SEMA4A SERPING1 SETX SF1 SGCD SHH SIX1 SLC16A1 SLC17A5 SLC25A13 SLC25A4 SLC26A2 SLC26A4 SLC2A1 SLC34A2 SLC3A1 SLC45A2 SLC4A1 SLC4A11 SLC6A3 SLC6A4 SMAD1 SMAD4 SMN1 SMPD1 SNAI2 SNCA SOS1 SOST SOX10 SPATA7 SPINK1 SPTA1 STAR STAT4 STK11 SYNE1 TBP TBX1 TCAP TCF4 TECTA TERT TG TGFB1 TGFBI TGFBR1 TGFBR2 TGM1 THRB TIRAP TLR2 TLR4 TLR5 TMC1 TMEM67 TMPRSS3 TNF TNFRSF11A TNNC1 TNNI3 TNNT2 TNXB TP53 TP63 TPH2 TPM1 TPM2 TPO TREX1 TRIM32 TRMU TRNT1 TRPS1 TRPV4 TSC1 TSC2 TSEN54 TSHR TTR TWNK TYR TYRP1 UGT1A1 UMOD USH1C USH2A VANGL1 VAPB VDR VHL VKORC1 VSX1 WFS1 WHRN WNK1 WNT10A WNT4 WNT7A WT1 ZFPM2 ZMPSTE24

Column: supp_evu220_Supplementary_Table_S1.xls-Sheet1-Unnamed_2
Caption: Supplementary Data
Genes (525): AASS ABCA1 ABCA12 ABCA4 ABCB11 ABCB4 ABCC6 ABCC8 ABCG8 ACAN ACE ACTA1 ACTC1 ADGRV1 ADRB2 AGTR1 AIP AKT1 ALPL ALS2 AMN ANKH ANTXR2 APC APOA1 APOA5 APOE APP APTX ASPN ATM ATP1A2 ATP2A2 ATP6V0A2 ATP8B1 ATR AXIN1 AXIN2 BACH1 BCAM BCS1L BDNF BFSP2 BMP4 BMPR1A BMPR1B BMPR2 BRAF BRIP1 BSCL2 BUB1B C3 CACNA1A CACNA1C CACNA1S CASR CAV3 CC2D2A CCND1 CD151 CD36 CDH23 CDH3 CDS1 CEP290 CFB CFH CFI CFTR CHD7 CHEK2 CHI3L1 CHRNA1 CHRNA4 CHRNB1 CHRND CHRNE CHRNG CHST3 CLCN1 CLCN7 CLCNKB CLN8 CNTNAP2 COL11A1 COL11A2 COL1A1 COL1A2 COL2A1 COL3A1 COL4A1 COL4A3 COL5A1 COL6A1 COL6A2 COL6A3 COL7A1 COL8A2 COL9A2 COL9A3 COMP COMT COQ8A CPS1 CPT2 CRB1 CRLF1 CRTAP CRX CRYBA4 CRYBB2 CRYGD CSRP3 CST3 CTLA4 CTNNB1 CTNS CTSC CX3CR1 CYP1B1 DBH DCLRE1C DCTN1 DES DHH DLC1 DLD DLEC1 DLX3 DNM2 DOK7 DRD3 DRD4 DRD5 DSC3 DSG2 DSP DTNA DTNBP1 DYM DYNC2H1 DYSF EDAR EDARADD EDNRB EFHC1 EGR2 ELN ENAM ENPP1 EP300 EPHX1 ERBB2 ERCC2 ERCC3 ERCC4 ERCC6 ERMAP ESCO2 ESR1 EVC EXT1 EYA1 EYA4 F12 F5 FBLN5 FBN1 FGA FGF10 FGF23 FGFR1 FGFR2 FGFR3 FH FIG4 FKRP FKTN FLCN FLNB FLT4 FOXC1 FOXE3 FOXL2 FSHR GABRG2 GALNT3 GBA1 GCK GCLC GDAP1 GDF1 GDF5 GDF6 GDNF GFI1 GGCX GH1 GHR GJA1 GJA8 GJB2 GJB3 GJB6 GLB1 GLE1 GLI3 GNAS GNE GNPTAB GP1BA GSS GUCY2D HADHA HBA1 HBA2 HBB HCN4 HFE HGF HLA-DQB1 HNF1A HNF1B HNF4A HOXA13 HOXD13 HPD HPGD HR HRAS HSPB1 HSPB8 HSPD1 HSPG2 HTR2A HTT IDUA IHH IL12B IL1RN IL23R INPP5E INSR IRAK4 IRF1 IRF5 IRF6 ITGB4 ITM2B JAG1 JAK2 JUP KCNJ11 KCNJ2 KCNQ1 KCNQ2 KIF1B KISS1R KIT KITLG KLF6 KRAS KRT1 KRT10 KRT14 KRT16 KRT17 KRT5 LAMA3 LAMB3 LAMC2 LARGE1 LBR LCAT LEMD3 LHCGR LIG4 LIPC LIPH LMBR1 LMNA LPL LRP5 LTA LTBP2 LTBP3 MAPT MATN3 MC1R MC3R ME2 MET MFN2 MIF MITF MKKS MKS1 MLH1 MLH3 MPL MPO MPZ MSH2 MSH6 MSX1 MSX2 MTHFR MTR MTRR MUTYH MVK MYBPC3 MYCN MYF6 MYH3 MYH7 MYH8 MYH9 MYO6 MYO7A MYOT NAGA NDUFS4 NDUFV1 NECTIN1 NF1 NF2 NKX2-1 NOD2 NOG NOS2 NOS3 NPHP1 NPHP3 NPHP4 NR3C2 NR5A1 NRAS NSD1 NTRK1 OCA2 OPA1 OPA3 OPTN PANK2 PAX3 PAX4 PAX6 PC PCDH15 PCSK1 PDGFRA PDGFRL PEX1 PEX10 PEX13 PEX26 PEX5 PEX7 PHOX2B PIK3CA PITX2 PITX3 PKLR PLA2G6 PLA2G7 PLOD1 PMP22 POLG POMC POMT1 PPARG PRF1 PRKAG2 PRKAR1A PRKN PRNP PROC PRODH PRODH2 PROK2 PROM1 PRPH PRPH2 PSAP PSEN1 PTCH1 PTCH2 PTEN PTPN11 PTPN22 PTPRC RAF1 RAG1 RAG2 RAPSN RASA1 RAX RB1 REN RET RLBP1 ROR2 RPGRIP1L RRM2B RUNX1 RYR1 RYR2 SALL4 SCN1A SCN2A SCN4A SCN5A SCN9A SCNN1A SCNN1B SCNN1G SCT SDHA SDHB SDHC SDHD SELE SEMA4A SERPING1 SETX SF1 SGCD SHH SIX1 SLC16A1 SLC17A5 SLC25A13 SLC25A4 SLC26A2 SLC26A4 SLC2A1 SLC34A2 SLC3A1 SLC45A2 SLC4A1 SLC4A11 SLC6A3 SLC6A4 SMAD1 SMAD4 SMN1 SMPD1 SNAI2 SNCA SOS1 SOST SOX10 SPATA7 SPINK1 SPTA1 STAR STAT4 STK11 SYNE1 TBCE TBP TBX1 TCAP TCF4 TECTA TERT TG TGFB1 TGFBI TGFBR1 TGFBR2 TGM1 THRB TIRAP TLR2 TLR4 TLR5 TMC1 TMEM67 TMPRSS3 TNF TNFRSF11A TNNC1 TNNI3 TNNT2 TNXB TP53 TP63 TPH2 TPM1 TPM2 TPO TREX1 TRIM32 TRMU TRNT1 TRPS1 TRPV4 TSC1 TSC2 TSEN54 TSHR TTR TYR TYRP1 UGT1A1 UMOD USH1C USH2A VANGL1 VAPB VDR VHL VKORC1 VSX1 WFS1 WHRN WNK1 WNT10A WNT4 WNT7A WT1 ZFPM2 ZMPSTE24

Column: supp_evu220_Supplementary_Table_S1.xls-Sheet1-Unnamed_7
Caption: Supplementary Data
Genes (1244): A2M A4GALT AAAS ABCA3 ABCB1 ABCC2 ABCC9 ABCG5 ABHD5 ACAD8 ACAD9 ACADL ACADM ACADS ACADSB ACADVL ACAT1 ACHE ACOX1 ACP2 ACTA2 ACTB ACTG1 ACTN2 ACTN4 ACVR1 ACVRL1 ACY1 ADA ADAM9 ADAMTS10 ADAMTS13 ADAMTS2 ADAMTSL2 ADAMTSL4 ADAR ADD1 ADGRG1 ADH1B ADIPOQ ADRB1 ADRB3 ADSL AGL AGPAT2 AGPS AGRN AGRP AGXT AHI1 AICDA AIPL1 AIRE AK1 AK2 AKAP10 AKAP9 AKR1D1 AKT2 ALAD ALB ALDH2 ALDH3A2 ALDH4A1 ALDH5A1 ALDH7A1 ALDOA ALDOB ALG1 ALG10 ALG12 ALG2 ALG3 ALG6 ALG8 ALG9 ALK ALOX12B ALOX5 ALOX5AP ALOXE3 ALX3 ALX4 AMACR AMH AMHR2 AMPD3 AMT ANG ANK1 ANK2 ANTXR1 AP3B1 AP4M1 APBB2 APOA2 APOB AQP1 AQP2 AQP3 ARFGEF2 ARG1 ARHGAP26 ARHGEF10 ARHGEF12 ARL13B ARL6 ARSA ARSB ASCL1 ASIP ASL ASPA ASPM ASPSCR1 ASS1 ATCAY ATG16L1 ATIC ATN1 ATP13A2 ATP1A3 ATP1B1 ATP2A1 ATP2B2 ATP2C1 ATP6V0A4 ATP7B ATPAF2 ATXN1 ATXN10 ATXN2 ATXN3 ATXN7 AUH AURKA AVP B2M B4GALT1 B4GALT7 BAAT BAG3 BANK1 BARD1 BBS1 BBS10 BBS12 BBS2 BBS4 BBS5 BBS7 BBS9 BCKDHA BCKDHB BCO1 BCR BFSP1 BHLHE41 BIN1 BLM BLMH BLOC1S3 BMP2 BSG BSND BTD C1QTNF5 C2 C4A C5 C6 CA2 CABP4 CACNA1H CACNA2D4 CACNB2 CACNB4 CALCR CAPN10 CAPN3 CASQ2 CAV1 CBLIF CBX2 CC2D1A CCDC6 CCM2 CCN6 CCT5 CD247 CD2AP CD3D CD40 CD79B CD82 CDAN1 CDH1 CDH15 CDK4 CDK5RAP2 CDKAL1 CDKN1B CDSN CEBPA CEBPE CEL CERKL CFL2 CHAT CHIC2 CHMP2B CHMP4B CHN1 CHRNA2 CHRNA3 CHRNA5 CHRNB2 CHST6 CILK1 CILP CISD2 CLCF1 CLCN2 CLCNKA CLDN1 CLDN16 CLDN19 CLN3 CLN5 CLN6 CNGA3 CNNM4 CNTN1 COCH COG1 COG7 COG8 COL17A1 COL4A4 COL5A2 COLQ COQ2 COQ9 COX15 COX4I2 COX6B1 CP CPN1 CPOX CPT1A CR2 CRBN CREB1 CREBBP CRELD1 CRYAB CRYBA1 CRYBB1 CRYBB3 CRYGC CSTB CTDP1 CTH CTNND2 CTRC CTSA CTSD CTSK CUBN CUL7 CXCL12 CXCR4 CYBA CYP17A1 CYP19A1 CYP27A1 CYP27B1 CYP2C19 CYP2C9 CYP2D6 CYP2R1 CYP3A5 CYP4F22 CYP4V2 CYP7B1 D2HGDH DAO DARS2 DBT DCN DDB2 DDC DDR2 DGUOK DHCR24 DHCR7 DIAPH1 DICER1 DIP2B DLAT DLG5 DLL3 DLX2 DMGDH DMP1 DMPK DNAH11 DNAH5 DNAI1 DNAI2 DNAJC19 DNASE1 DNMT3B DPM1 DPM3 DPP6 DPYD DRD2 DSC2 DSG1 DSG4 DUOX2 DUOXA2 ECE1 ECM1 EDNRA EFEMP1 EFEMP2 EGF EGFR EGLN1 EHBP1 EHMT1 EIF2AK3 EIF2B1 EIF2B2 EIF2B3 EIF2B4 EIF2B5 ELAC2 ELOVL4 ELP1 EMX2 EN2 ENG ENO3 EPAS1 EPB41 EPB42 EPHA2 EPHB2 EPHX2 EPM2A EPO EPOR EPX ERBB3 ERCC1 ERCC5 ERCC8 ESPN ESRRB ETFA ETFB ETFDH ETHE1 ETV6 EVC2 EWSR1 EXT2 F11 FA2H FAAH FAM20C FANCA FANCI FASTKD2 FBLN1 FBN2 FBP1 FBXO33 FBXO7 FECH FERMT3 FEZ1 FGB FGD2 FGD4 FGF14 FGF20 FGF3 FGF8 FGF9 FHL3 FKBP5 FLNC FLT3 FMO3 FN1 FOLR1 FOXC2 FOXD3 FOXE1 FOXF1 FOXI1 FOXN1 FOXP2 FRAS1 FREM1 FREM2 FRZB FSCN2 FSHB FST FTCD FTO FUCA1 FUS FXN FXYD2 FZD4 G6PC2 G6PC3 GAA GABBR2 GABRA1 GABRA2 GABRB3 GABRD GAD1 GALC GALE GALK1 GALNS GALT GAMT GATA3 GATA4 GATM GBE1 GCDH GCGR GCH1 GCNT2 GCSH GFAP GFER GFM1 GHRHR GHRL GHSR GIGYF2 GIP GJA3 GJB4 GJC2 GLDC GLI2 GLIS2 GLIS3 GLO1 GLRA1 GLRB GLRX5 GLUD1 GLUL GM2A GMPS GNAI2 GNB3 GNMT GNPAT GNRH1 GNRHR GNS GOLGA5 GOPC GP1BB GP9 GPC6 GPD1L GPD2 GRHL2 GRHPR GRIK2 GRK1 GRN GSDME GSN GUCA1A GUSB GYS1 GYS2 H6PD HABP2 HADHB HAL HAX1 HBG1 HBG2 HCRT HERC2 HESX1 HEXA HEXB HGD HGSNAT HIBCH HIP1 HJV HK1 HLCS HMBS HMCN1 HMGCS2 HMMR HMOX1 HMX1 HNMT HOXA1 HOXA11 HOXA2 HOXD10 HPS1 HPS3 HPS4 HPS5 HPS6 HRG HSD11B1 HSD17B3 HSD17B4 HSD3B7 HSF4 HTRA1 HTRA2 HYAL1 HYCC1 ICOS IFT80 IGF1 IGF1R IGF2BP2 IGHMBP2 IL10 IL1B IL21R IL7R IMPDH1 INVS IQCB1 IRAK3 IRS1 IRS2 ISCU ITGA2B ITGA6 ITGAM ITGB2 ITIH4 ITK ITPKC ITPR1 ITPR3 IVD IYD JPH3 KANK1 KCNA1 KCNA5 KCNC3 KCNE1 KCNE2 KCNE3 KCNH2 KCNJ1 KCNJ10 KCNJ13 KCNK9 KCNMA1 KCNMB1 KCNQ3 KCNQ4 KCTD7 KDR KERA KIAA0319 KIF21A KIF5A KIFBP KIRREL3 KL KLF11 KLHL7 KLK4 KLKB1 KRIT1 KRT12 KRT13 KRT18 KRT2 KRT4 KRT6A KRT6B KRT75 KRT8 KRT9 L2HGDH LAMA2 LAMB2 LCA5 LCT LDB3 LDHA LDLR LDLRAP1 LFNG LGI1 LHFPL5 LHX3 LHX4 LIFR LMAN1 LMBRD1 LMF1 LMNB1 LMNB2 LMX1B LOX LOXL1 LPIN1 LPIN2 LPP LRP2 LRP6 LRP8 LRPPRC LRRC51 LRRC8A LRRK2 LYST LZTS1 MAD1L1 MADD MAF MAN2B1 MANBA MAP2K1 MAP2K2 MAP3K8 MAPK10 MAPK8IP1 MARVELD2 MAT1A MATR3 MBD5 MC2R MC4R MCCC1 MCCC2 MCEE MCFD2 MCM6 MCOLN1 MEF2A MEN1 MERTK MFSD8 MGAT2 MGP MINPP1 MIP MIPOL1 MLC1 MLF1 MLPH MLYCD MMAA MMAB MMACHC MMADHC MMP13 MMP2 MMP20 MMP9 MMUT MN1 MOCS1 MOCS2 MPDU1 MPI MPLKIP MPV17 MR1 MRE11 MRPS16 MRPS22 MSR1 MTMR14 MTMR2 MUSK MXI1 MYC MYD88 MYH11 MYH14 MYH2 MYH6 MYL2 MYL3 MYLK2 MYO15A MYO1A MYO3A MYO5A MYO5B MYO9B MYOC NAGLU NAGS NAPB NAT1 NAT2 NCF1 NCF2 NDN NDRG1 NDUFA2 NDUFAF2 NDUFAF3 NDUFAF4 NDUFAF5 NDUFAF6 NDUFS1 NDUFS2 NDUFS3 NDUFS6 NDUFS7 NDUFS8 NDUFV2 NEB NEFH NET1 NEU1 NEUROD1 NEUROG3 NEXN NFKBIA NFKBIL1 NHERF1 NHLRC1 NHP2 NIPA1 NIPBL NME1 NME8 NODAL NOP10 NOS1 NOS1AP NOTCH1 NOTCH2 NOTCH3 NPC1 NPHS1 NPHS2 NPPA NPR2 NPSR1 NR0B2 NR4A2 NRG1 NRXN1 NSD2 NSMF NT5C3A NUP214 NUP62 OBSL1 ODC1 OGDH OGG1 OPCML OSTM1 OTOA OTOF OTX2 OXCT1 P2RY12 P3H1 PADI4 PAF1 PAFAH1B1 PAH PAPSS2 PARK7 PAX2 PAX7 PAX8 PAX9 PCCA PCCB PCM1 PCSK9 PDC PDCD10 PDE11A PDE4D PDE6B PDE6C PDE6H PDGFRB PDP1 PDSS1 PDSS2 PDX1 PER2 PEX14 PEX19 PEX2 PEX3 PFKM PGAM2 PGM1 PGR PHKB PHKG2 PHOX2A PHYH PICALM PIGM PIGR PINK1 PIP5K1C PITX1 PJVK PKD1 PKD2 PKHD1 PKP1 PKP2 PLAG1 PLAGL1 PLAT PLAU PLCE1 PLEKHA1 PLEKHG5 PLEKHM1 PLG PLN PLOD2 PLOD3 PMM2 PMS2 PNKD PNMT PNPLA2 PNPLA6 PNPO POLG2 POLH POMGNT1 POMT2 PON1 POR POU1F1 POU4F3 POU6F2 PPARGC1B PPIB PPM1D PPOX PPP1R3A PPP2R1B PPP2R2B PPT1 PRCC PRICKLE1 PRKCG PRKCH PRKCSH PRKRA PROKR2 PROP1 PROS1 PRPF31 PRPF8 PRSS1 PRSS12 PRX PSAT1 PSEN2 PSTPIP1 PTF1A PTGDR PTGER2 PTGIS PTH PTPN1 PTPRJ PTPRZ1 PTS PUS1 PYCR1 PYGM QDPR RAB23 RAB27A RAB3GAP1 RAB3GAP2 RAC2 RAD50 RAI1 RARA RARS2 RASSF1 RB1CC1 RBM28 RD3 RDH12 RDH5 RDX REEP1 RELN RETREG1 RFT1 RFXANK RFXAP RGS5 RGS9 RGS9BP RHAG RILP RIMS1 RIN2 RNASEH2B RNASEH2C RNASEL RNASET2 RNF139 RNF168 RNF6 ROBO2 ROBO3 RP9 RPE65 RPGRIP1 RPIA RPL35A RPL5 RPS19 RPS24 RPS7 RSPH4A RSPH9 RSPO1 RSPO4 RTF1 RTN4R RUNX2 SACK1H SAG SALL1 SAMHD1 SAR1B SARDH SART3 SATB2 SBDS SBF2 SC5D SCARB2 SCD SCG3 SCGB3A2 SCN3B SCN4B SDC3 SDHAF1 SDHAF2 SDS SEC23A SEC23B SEC63 SECISBP2 SELENON SELL SELP SEMA3E SEPTIN9 SERPINI1 SFTPA1 SFTPA2 SFTPB SFTPC SGCA SGCB SGCE SGCG SGSH SH3BP2 SH3GL1 SH3TC2 SHANK3 SHOC2 SI SIL1 SIM1 SIX3 SIX5 SIX6 SLC12A1 SLC12A3 SLC12A6 SLC16A12 SLC17A2 SLC17A3 SLC17A8 SLC19A2 SLC19A3 SLC1A1 SLC1A3 SLC22A12 SLC22A4 SLC22A5 SLC24A2 SLC24A5 SLC25A12 SLC25A15 SLC25A19 SLC25A22 SLC25A3 SLC25A38 SLC26A3 SLC27A4 SLC29A3 SLC2A10 SLC2A2 SLC2A4 SLC2A9 SLC30A8 SLC33A1 SLC34A1 SLC35A1 SLC35C1 SLC35D1 SLC39A13 SLC39A4 SLC40A1 SLC46A1 SLC49A4 SLC4A4 SLC4A5 SLC5A1 SLC5A2 SLC5A5 SLC6A19 SLC6A2 SLC6A5 SLC7A7 SLITRK1 SLURP1 SMAD7 SMAD9 SMARCAL1 SMC3 SMN2 SNAP29 SNCAIP SNCB SNRPN SOD1 SORL1 SOX18 SOX2 SOX9 SPART SPAST SPATA16 SPG11 SPG21 SPG7 SPINT2 SPRED1 SPTBN2 SPTLC1 SQSTM1 SRA1 SSTR5 ST14 STAT1 STAT3 STAT5B STIL STIM1 STRA6 STRC STX11 STXBP1 SUCLA2 SUCLG1 SUFU SUMF1 SUOX SURF1 SYCP3 SYNE2 TACR3 TACSTD2 TALDO1 TAP1 TAP2 TAPBP TARDBP TAS2R38 TAT TBX15 TBX20 TBX21 TBX3 TBX4 TBX5 TBXAS1 TBXT TCF7L2 TCIRG1 TDP1 TEAD1 TEK TF TFAP2A TFAP2B TFG TFR2 TGFB3 TGM6 TH THAP1 THBD THBS2 THPO TIMP3 TJP2 TK2 TKT TLL1 TLR1 TLR3 TMEM126A TMEM43 TMEM70 TMIE TMPRSS6 TNFRSF11B TNFRSF1A TNFSF11 TNNI2 TNNT1 TNNT3 TOPORS TOR1A TPCN2 TPM3 TPMT TPP1 TREH TREM2 TRIM24 TRIM33 TRIM37 TRIOBP TRPC6 TRPM6 TRPM7 TSEN2 TSEN34 TSFM TSHB TTBK2 TTC8 TTF2 TTPA TUBA1A TUBB1 TUBB2B TUFM TULP1 TUSC3 TYK2 TYMP TYROBP UBB UBE3A UBIAD1 UBR1 UCHL1 UCP1 UCP2 UCP3 UNC13D UNC93B1 UNG UPK3A UQCRB UQCRQ UROC1 UROS USF1 USH1G UTP4 VCL VCP VLDLR VPS13A VPS33B VRK1 VWF WASHC5 WDR36 WNK4 WNT10B WNT3 WRN WWOX XBP1 XDH XPA XYLT1 XYLT2 YARS1 YWHAE ZBTB16 ZEB1 ZEB2 ZFHX3 ZFHX4 ZFYVE26 ZFYVE27 ZIC1 ZIC2 ZIC4 ZNF148 ZNF750

Column: supp_evu220_Supplementary_Table_S1.xls-Sheet1-Unnamed_8
Caption: Supplementary Data
Genes (1254): A2M A4GALT AAAS ABCA3 ABCB1 ABCC2 ABCC9 ABCG5 ABHD5 ACAD8 ACAD9 ACADL ACADM ACADS ACADSB ACADVL ACAT1 ACHE ACOX1 ACP2 ACTA2 ACTB ACTG1 ACTN2 ACTN4 ACVR1 ACVRL1 ACY1 ADA ADAM9 ADAMTS10 ADAMTS13 ADAMTS2 ADAMTSL2 ADAMTSL4 ADAR ADD1 ADGRG1 ADH1B ADIPOQ ADRB1 ADRB3 ADSL AGL AGPAT2 AGPS AGRN AGRP AGXT AHI1 AICDA AIPL1 AIRE AK1 AK2 AKAP10 AKAP9 AKR1D1 AKT2 ALAD ALB ALDH2 ALDH3A2 ALDH4A1 ALDH5A1 ALDH7A1 ALDOA ALDOB ALG1 ALG10 ALG12 ALG2 ALG3 ALG6 ALG8 ALG9 ALK ALOX12B ALOX5 ALOX5AP ALOXE3 ALX3 ALX4 AMACR AMH AMHR2 AMPD3 AMT ANG ANK1 ANK2 ANTXR1 AP3B1 AP4M1 APBB2 APOA2 APOB AQP1 AQP2 AQP3 ARFGEF2 ARG1 ARHGAP26 ARHGEF10 ARHGEF12 ARL13B ARL6 ARSA ARSB ASCL1 ASIP ASL ASPA ASPM ASPSCR1 ASS1 ATCAY ATG16L1 ATIC ATN1 ATP13A2 ATP1A3 ATP1B1 ATP2A1 ATP2B2 ATP2C1 ATP6V0A4 ATP7B ATPAF2 ATXN1 ATXN10 ATXN2 ATXN3 ATXN7 AUH AURKA AVP B2M B4GALT1 B4GALT7 BAAT BAG3 BANK1 BARD1 BBS1 BBS10 BBS12 BBS2 BBS4 BBS5 BBS7 BBS9 BCKDHA BCKDHB BCO1 BCR BFSP1 BHLHE41 BIN1 BLM BLMH BLOC1S3 BMP2 BSG BSND BTD C1QTNF5 C2 C4A C5 C6 CA2 CABP4 CACNA1H CACNA2D4 CACNB2 CACNB4 CALCR CAPN10 CAPN3 CASQ2 CAV1 CBX2 CC2D1A CCDC6 CCL3 CCL3L1 CCM2 CCN6 CCT5 CD247 CD2AP CD3D CD40 CD79B CD82 CDAN1 CDH1 CDH15 CDK4 CDK5RAP2 CDKAL1 CDKN1B CDSN CEBPA CEBPE CEL CERKL CFL2 CHAT CHIC2 CHMP2B CHMP4B CHN1 CHRNA2 CHRNA3 CHRNA5 CHRNB2 CHST6 CILK1 CILP CISD2 CLCF1 CLCN2 CLCNKA CLDN1 CLDN16 CLDN19 CLN3 CLN5 CLN6 CNGA3 CNNM4 CNTN1 COCH COG1 COG7 COG8 COL17A1 COL4A4 COL5A2 COLQ COQ2 COQ9 COX15 COX4I2 COX6B1 CP CPN1 CPOX CPT1A CR2 CRBN CREB1 CREBBP CRELD1 CRYAB CRYBA1 CRYBB1 CRYBB3 CRYGC CSTB CTDP1 CTH CTNND2 CTRC CTSA CTSD CTSK CUBN CUL7 CXCL12 CXCR4 CYBA CYP17A1 CYP19A1 CYP27A1 CYP27B1 CYP2C19 CYP2C9 CYP2D6 CYP2R1 CYP3A5 CYP4F22 CYP4V2 CYP7B1 D2HGDH DAO DARS2 DBT DCN DDB2 DDC DDR2 DGUOK DHCR24 DHCR7 DIAPH1 DICER1 DIP2B DLAT DLG5 DLL3 DLX2 DMGDH DMP1 DMPK DNAH11 DNAH5 DNAI1 DNAI2 DNAJC19 DNASE1 DNMT3B DPM1 DPM3 DPP6 DPYD DRD2 DSC2 DSG1 DSG4 DUOX2 DUOXA2 ECE1 ECM1 EDNRA EFEMP1 EFEMP2 EGF EGFR EGLN1 EHBP1 EHMT1 EIF2AK3 EIF2B1 EIF2B2 EIF2B3 EIF2B4 EIF2B5 ELAC2 ELOVL4 ELP1 EMX2 EN2 ENG ENO3 EPAS1 EPB41 EPB42 EPHA2 EPHB2 EPHX2 EPM2A EPO EPOR EPX ERBB3 ERCC1 ERCC5 ERCC8 ESPN ESRRB ETFA ETFB ETFDH ETHE1 ETV6 EVC2 EWSR1 EXT2 F11 FA2H FAAH FAM20C FANCA FANCI FASTKD2 FBLN1 FBN2 FBP1 FBXO33 FBXO7 FECH FERMT3 FEZ1 FGB FGD2 FGD4 FGF14 FGF20 FGF3 FGF8 FGF9 FHL3 FKBP5 FLNC FLT3 FMO3 FN1 FOLR1 FOXC2 FOXD3 FOXE1 FOXF1 FOXI1 FOXN1 FOXP2 FRAS1 FREM1 FREM2 FRZB FSCN2 FSHB FST FTCD FTO FUCA1 FUS FXN FXYD2 FZD4 G6PC2 G6PC3 GAA GABBR2 GABRA1 GABRA2 GABRB3 GABRD GAD1 GALC GALE GALK1 GALNS GALT GAMT GAN GATA3 GATA4 GATM GBE1 GCDH GCGR GCH1 GCNT2 GCSH GFAP GFER GFM1 GHRHR GHRL GHSR GIGYF2 GIP GJA3 GJA5 GJB4 GJC2 GLDC GLI2 GLIS2 GLIS3 GLO1 GLRA1 GLRB GLRX5 GLUD1 GLUL GM2A GMPS GNAI2 GNB3 GNMT GNPAT GNRH1 GNRHR GNS GOLGA5 GOPC GP1BB GP9 GPC6 GPD1L GPD2 GRHL2 GRHPR GRIK2 GRK1 GRN GSDME GSN GTF2H5 GUCA1A GUSB GYS1 GYS2 H6PD HABP2 HADHB HAL HAX1 HBG1 HBG2 HCRT HERC2 HESX1 HEXA HEXB HGD HGSNAT HIBCH HIP1 HJV HK1 HLCS HMBS HMCN1 HMGCS2 HMMR HMOX1 HMX1 HNMT HOXA1 HOXA11 HOXA2 HOXD10 HPS1 HPS3 HPS4 HPS5 HPS6 HRG HSD11B1 HSD17B3 HSD17B4 HSD3B7 HSF4 HTRA1 HTRA2 HYAL1 HYCC1 ICOS IFT80 IGF1 IGF1R IGF2BP2 IGHMBP2 IL10 IL1B IL21R IL7R IMPDH1 INVS IQCB1 IRAK3 IRS1 IRS2 ISCU ITGA2B ITGA6 ITGAM ITGB2 ITIH4 ITK ITPKC ITPR1 ITPR3 IVD IYD JPH3 KANK1 KCNA1 KCNA5 KCNC3 KCNE1 KCNE2 KCNE3 KCNH2 KCNJ1 KCNJ10 KCNJ13 KCNK9 KCNMA1 KCNMB1 KCNQ3 KCNQ4 KCTD7 KDR KERA KIAA0319 KIF21A KIF5A KIFBP KIRREL3 KL KLF11 KLHL7 KLK4 KLKB1 KRIT1 KRT12 KRT13 KRT18 KRT2 KRT4 KRT6A KRT6B KRT75 KRT8 KRT9 L2HGDH LAMA2 LAMB2 LCA5 LCT LDB3 LDHA LDLR LDLRAP1 LFNG LGI1 LHFPL5 LHX3 LHX4 LIFR LMAN1 LMBRD1 LMF1 LMNB1 LMNB2 LMX1B LOX LOXL1 LPIN1 LPIN2 LPP LRP2 LRP6 LRP8 LRPPRC LRRC8A LRRK2 LRTOMT LYST LZTS1 MAD1L1 MADD MAF MAN2B1 MANBA MAP2K1 MAP2K2 MAP3K8 MAPK10 MAPK8IP1 MARVELD2 MAT1A MATR3 MBD5 MC2R MC4R MCCC1 MCCC2 MCEE MCFD2 MCM6 MCOLN1 MEF2A MEN1 MERTK MFRP MFSD8 MGAT2 MGP MINPP1 MIP MIPOL1 MLC1 MLF1 MLPH MLYCD MMAA MMAB MMACHC MMADHC MMP13 MMP2 MMP20 MMP9 MMUT MN1 MOCS1 MOCS2 MPDU1 MPI MPLKIP MPV17 MR1 MRE11 MRPS16 MRPS22 MSR1 MTMR14 MTMR2 MUSK MXI1 MYC MYD88 MYH11 MYH14 MYH2 MYH6 MYL2 MYL3 MYLK2 MYO15A MYO1A MYO3A MYO5A MYO5B MYO9B MYOC NAGLU NAGS NAPB NAT1 NAT2 NCF1 NCF2 NCOA4 NDN NDRG1 NDUFA2 NDUFAF2 NDUFAF3 NDUFAF4 NDUFAF5 NDUFAF6 NDUFS1 NDUFS2 NDUFS3 NDUFS6 NDUFS7 NDUFS8 NDUFV2 NEB NEFH NET1 NEU1 NEUROD1 NEUROG3 NEXN NFKBIA NFKBIL1 NHERF1 NHLRC1 NHP2 NIPA1 NIPBL NME1 NME8 NODAL NOP10 NOS1 NOS1AP NOTCH1 NOTCH2 NOTCH3 NPC1 NPHS1 NPHS2 NPPA NPR2 NPSR1 NR0B2 NR4A2 NRG1 NRXN1 NSD2 NSMF NT5C3A NUP214 NUP62 OBSL1 ODC1 OGDH OGG1 OPCML ORAI1 OSTM1 OTOA OTOF OTX2 OXCT1 P2RY12 P3H1 PADI4 PAF1 PAFAH1B1 PAH PAPSS2 PARK7 PAX2 PAX7 PAX8 PAX9 PCCA PCCB PCM1 PCSK9 PDC PDCD10 PDE11A PDE4D PDE6B PDE6C PDE6H PDGFRB PDP1 PDSS1 PDSS2 PDX1 PER2 PEX14 PEX19 PEX2 PEX3 PFKM PGAM2 PGM1 PGR PHKB PHKG2 PHOX2A PHYH PICALM PIGM PIGR PINK1 PIP5K1C PITX1 PJVK PKD1 PKD2 PKHD1 PKP1 PKP2 PLAG1 PLAGL1 PLAT PLAU PLCE1 PLEKHA1 PLEKHG5 PLEKHM1 PLG PLN PLOD2 PLOD3 PMM2 PMS2 PNKD PNMT PNPLA2 PNPLA6 PNPO POLG2 POLH POMGNT1 POMT2 PON1 POR POU1F1 POU4F3 POU6F2 PPARGC1B PPIB PPM1D PPOX PPP1R3A PPP2R1B PPP2R2B PPT1 PRCC PRICKLE1 PRKCG PRKCH PRKCSH PRKRA PROKR2 PROP1 PROS1 PRPF31 PRPF8 PRSS1 PRSS12 PRX PSAT1 PSEN2 PSTPIP1 PTF1A PTGDR PTGER2 PTGIS PTH PTPN1 PTPRJ PTPRZ1 PTS PUS1 PYCR1 PYGM QDPR RAB23 RAB27A RAB3GAP1 RAB3GAP2 RAC2 RAD50 RAI1 RARA RARS2 RASSF1 RB1CC1 RBM28 RD3 RDH12 RDH5 RDX REEP1 RELN RETREG1 RFT1 RFXANK RFXAP RGS5 RGS9 RGS9BP RHAG RILP RIMS1 RIN2 RNASEH2B RNASEH2C RNASEL RNASET2 RNF139 RNF168 RNF6 ROBO2 ROBO3 RP9 RPE65 RPGRIP1 RPIA RPL35A RPL5 RPS19 RPS24 RPS7 RSPH4A RSPH9 RSPO1 RSPO4 RTF1 RTN4R RUNX2 SACK1H SAG SALL1 SAMHD1 SAR1B SARDH SART3 SATB2 SBDS SBF2 SC5D SCARB2 SCD SCG3 SCGB3A2 SCN3B SCN4B SCO2 SDC3 SDHAF1 SDHAF2 SDS SEC23A SEC23B SEC63 SECISBP2 SELENON SELL SELP SEMA3E SERPINI1 SFTPA1 SFTPA2 SFTPB SFTPC SGCA SGCB SGCE SGCG SGSH SH3BP2 SH3GL1 SH3TC2 SHANK3 SHOC2 SI SIL1 SIM1 SIX3 SIX5 SIX6 SLC12A1 SLC12A3 SLC12A6 SLC16A12 SLC17A2 SLC17A3 SLC17A8 SLC19A2 SLC19A3 SLC1A1 SLC1A3 SLC22A12 SLC22A4 SLC22A5 SLC24A2 SLC24A5 SLC25A12 SLC25A15 SLC25A19 SLC25A22 SLC25A3 SLC25A38 SLC26A3 SLC27A4 SLC29A3 SLC2A10 SLC2A2 SLC2A4 SLC2A9 SLC30A8 SLC33A1 SLC34A1 SLC35A1 SLC35C1 SLC35D1 SLC39A13 SLC39A4 SLC40A1 SLC46A1 SLC49A4 SLC4A4 SLC4A5 SLC5A1 SLC5A2 SLC5A5 SLC6A19 SLC6A2 SLC6A5 SLC7A7 SLITRK1 SLURP1 SMAD7 SMAD9 SMARCAL1 SMC3 SMN2 SNAP29 SNCAIP SNCB SNRPN SOD1 SOD2 SORL1 SOX18 SOX2 SOX9 SPART SPAST SPATA16 SPG11 SPG21 SPG7 SPINT2 SPRED1 SPTBN2 SPTLC1 SQSTM1 SRA1 SSTR5 ST14 STAT1 STAT3 STAT5B STIL STIM1 STRA6 STRADA STRC STX11 STXBP1 SUCLA2 SUCLG1 SUFU SUMF1 SUOX SURF1 SYCP3 SYNE2 TACR3 TACSTD2 TAF15 TALDO1 TAP1 TAP2 TAPBP TARDBP TAS2R38 TAT TBX15 TBX20 TBX21 TBX3 TBX4 TBX5 TBXAS1 TBXT TCF7L2 TCIRG1 TDP1 TEAD1 TEK TF TFAP2A TFAP2B TFG TFR2 TGFB3 TGM6 TH THAP1 THBD THBS2 THPO TIMP3 TJP2 TK2 TKT TLL1 TLR1 TLR3 TMEM126A TMEM43 TMEM70 TMIE TMPRSS6 TNFRSF11B TNFRSF1A TNFSF11 TNNI2 TNNT1 TNNT3 TOPORS TOR1A TPCN2 TPM3 TPMT TPP1 TREH TREM2 TRIM24 TRIM33 TRIM37 TRIOBP TRPC6 TRPM6 TRPM7 TSEN2 TSEN34 TSFM TSHB TTBK2 TTC8 TTF2 TTPA TUBA1A TUBB1 TUBB2B TUFM TULP1 TUSC3 TYK2 TYMP TYROBP UBB UBE3A UBIAD1 UBR1 UCHL1 UCP1 UCP2 UCP3 UNC13D UNC93B1 UNG UPK3A UQCRB UQCRQ UROC1 UROS USF1 USH1G UTP4 VCL VCP VLDLR VPS13A VPS33B VRK1 VWF WASHC5 WDR36 WNK4 WNT10B WNT3 WRN WWOX XBP1 XDH XPA XYLT1 XYLT2 YARS1 YWHAE ZBTB16 ZEB1 ZEB2 ZFHX3 ZFHX4 ZFYVE26 ZFYVE27 ZIC1 ZIC2 ZIC4 ZNF148 ZNF750
